Paper: PMC8121608
Gene lists read by software from the paper's tables and supplementary files (Rummagene). Names were converted to human gene symbols, whatever the organism studied; row order is not kept.

Column: oncotarget-12-967-s002.docx-0-Symbol
Genes (8): A2M DPP6 ETV1 GALNT11 PPP1R1C RDH5 SORBS2 VPS35L

Column: oncotarget-12-967-s002.docx-1-Symbol
Genes (9): ARSG CCM2 EVL IFRD1 NCKAP1L NT5C3A UBE2S YES1 ZC3HAV1
